Paper: PMC9810618
Gene lists read by software from the paper's tables and supplementary files (Rummagene). Names were converted to human gene symbols, whatever the organism studied; row order is not kept.

Column: 41467_2022_35431_MOESM8_ESM.xlsx-Fig3a-Sample
Genes (37): FLG, LAMA1, PKHD1L1, SHROOM2, SPTA1, ADAMTS12, DYNC1H1, PCDHA1, LRP4, TTN, FZD10, PCLO, MUC16, XIRP2, EPPK1, FMN2, DIDO1, MALRD1, LRTM3, ADAMTS16, VCAM1, CSMD3, FHOD3, FNDC1, PCDHA9, TEX15, HRNR, USH2A, ZFHX4, NEB, AHNAK2, MUC6, SCRIB, ROBO2, TP53, PPL, RREB1

Column: 41467_2022_35431_MOESM8_ESM.xlsx-Fig4a-b-Gene
Genes (207): ADAMTS8, SLCO1B3, PTGER1, DSG1, LHX2, ECHDC3, RETNLB, DACT2, FOXF2, APOB, ACTC1, CTNND2, VIPR2, IRX3, KIT, PIWIL1, CEMP1, XPNPEP2, ARHGEF18, SPINK4, LONRF2, C1orf210, MOXD1, SLITRK6, PTGER2, TM4SF4, CALB1, CHURC1-FNTB, KLK13, IRX2, SELENOP, FREM1, LRRC15, CES1, RSPO2, ZNF217, COL21A1, FGFR4, CCL19, BBOX1, IHH, ATRNL1, FGFR3, CDH17, ERBB4, CPS1, MYH11, PNLDC1, ALDH5A1, CCDC187, RBBP8NL, TYRP1, SCGN, SLC22A31, ZNF648, CATSPERQ, SCD, DDAH2, WNK4, VIL1, HHLA2, DMRT2, PSG7, PLEK, CADPS, CCN6, TKTL1, CCDC85A, LEFTY2, NLRP2, HBA2, NICOL1, TDRD1, ADGRF4, CCL4L2, ADCY5, MMP13, RPP21, F5, CPVL, UGT1A6, PGA5, GYG2, FEZF2, TREML4, CEBPA, ALKAL1, LST1, HLA-DRB1, C2orf72, ASB9, ABHD12B, NPC1L1, RFX6, PCDHB2, PLD4, A2ML1, ADAM20, DTX1, GFRA3, NOTCH4, GJA3, ZNF536, CFAP20DC, TNFSF9, USP17L11, PCDHA3, CIB2, EGR4, SLC44A4, GP2, KCNB2, NGFR, CSAG1, LRRK1, PGA3, CCND2, HBA1, PCLO, CCDC116, TMT1B, ANK1, DLX3, FKBPL, GABRA2, FREM2, GASK1A, CHRDL2, CLU, CD79B, SYNGR1, DNER, COL6A5, TPSB2, HLA-DRB5, SMAD9, NKD2, C22orf42, PI15, SEMG1, KIF1A, SQLE, SFRP1, SPINK5, CUX2, PLAAT5, PTGIS, AQP3, SLC1A7, CPA4, TPSAB1, SLC9C2, MSH4, CD70, ITLN1, SHISA3, DECR2, PTX3, AGAP9, PCDH7, SCGB3A2, RGL2, CRABP1, KLK1, NDNF, LTF, EPHA7, FFAR4, TRIM31, UGT1A10, EPHX3, PCSK1N, DSG3, COLGALT2, IYD, CD177, RAP1GAP, COL2A1, NR2F1, TMEM132E, SLC27A6, INSM1, NXPH4, MLH1, COL9A1, CEACAM20, APOA1, CBFA2T3, ACHE, HHLA1, KCNIP1, CHADL, AKR1E2, KCNQ2, KIF26A, DHRS2, KCNG3, FGF10, GALNT9, PARM1, SYN2, TNFAIP6, ACOT1, OGDHL, TMEM176A, CD1C, FMN2

Column: 41467_2022_35431_MOESM8_ESM.xlsx-S8A-genes
Genes (761): DPT, PLP1, CKB, GABRA3, HOXA6, HSPA1B, SPARCL1, FREM2, CRABP1, HLA-DQB1, NR0B2, FPR2, RFX6, CAPN6, RFXAP, MYL9, CYP4F2, TREH, ATP6V0A4, TBC1D3I, MYOCD, RHOV, FANCI, SLC34A2, LY86, CDH3, CR2, H2BC7, TUB, TSPAN33, STAP1, AKR1C3, EREG, C16orf89, GRIN1, CPA3, ALDH1A1, PDIA6, CBX2, PIWIL1, SYT1, CXCR2, WNT7B, LY6D, REG3A, SGCA, CXCL3, ACOT2, FCMR, ZNF256, JCHAIN, AQP9, NFE2, SLC15A1, SAMD1, COL11A1, BOC, CSF3R, RSPO2, SATB2, CBLIF, AKAP12, RNASE6, FBLN5, LIPF, SPRR1B, CRIPT, TMEM176A, ACY3, TSPEAR, COLGALT2, GATM, IFTAP, CYP27A1, MFAP4, NRXN1, CARTPT, ADIPOQ, DDAH2, CUX2, BPIFB1, KRT6A, ACKR1, HILPDA, PDZD4, CCND2, RBPMS2, MUC4, GNAO1, ARHGAP40, TM4SF5, ZNF608, TEX19, ADH1C, NPY, MATN2, IGSF23, ASPM, SLC9A9, DLG2, MUC16, RPTN, H2AC8, BMERB1, LIF, ABCA8, CCKBR, ECRG4, TRARG1, ATRNL1, HLA-E, CLEC10A, HOXC9, HGD, EFEMP1, RPS27, PGM5, HEPH, LMO1, H2BC4, CYP3A4, HROB, SLC4A4, HOXB6, RELN, TCEAL1, C1QTNF2, TNXB, ZG16B, ZNF536, TPSAB1, SLC29A4, PLTP, SMN2, TYRP1, IL1B, AZGP1, ATP1A2, CCDC85A, SERP2, PRIMA1, CTNND2, LRRC4C, LGI4, CD74, CCDC187, LAMC2, THRSP, SPDYC, TIMM22, RBP2, TNFRSF6B, TREM1, SYT4, HOXA4, DTNA, OLFML3, CYS1, RAB3C, ADAM23, CREB3L3, MADCAM1, TMEM82, NMU, SNAP91, LRRTM1, RTN1, LDB3, APBB1, SLCO1B3, ATP6V1C2, PDK4, DEFA5, GAST, BUB1, SHISA4, CXCL12, IL1R2, GAGE2A, ANK2, TCEAL4, CD22, SLC9A4, SOD3, ADCYAP1R1, HABP2, AOC3, COL9A1, GRIK3, FRZB, AQP5, ZIC5, HMCN2, HSPB7, LYZ, XPNPEP2, HOXC11, GDF6, CTF1, PIRT, COL21A1, GIP, NRXN3, ACADSB, LMO3, HOXA9, ITIH5, SLC7A9, RETREG1, PROK2, FMOD, CSAG1, C7, POLR3G, LPL, CHRDL2, LCN10, PAX9, PTGER2, SCGB3A1, FHL1, RXRG, HOXA13, C1QTNF3, SP6, NRG2, HMGN3, TCN2, OGN, POTEG, TPSD1, H2BC11, TKTL1, TMEM37, RSPO3, DUSP26, ADGRB3, SMIM24, CHADL, BAIAP2L2, KRT16, SCD, ACP5, CILP, MYH11, DCN, ADH1B, TM4SF4, MS4A8, SPTBN4, MMP10, ADCY5, NCAM1, CXCL2, MMP13, TNFSF12, VTCN1, KIF1A, EFNA3, KCNA1, ACTC1, PVALB, CES1, APOB, CP, TAC1, H2AC6, IYD, ALDOB, SCGN, CXCR4, NFASC, PTGDS, ESM1, SERPINA4, BEND5, CAPS, MT1X, MLH1, ESPL1, NRG3, KCNQ2, JPH2, SORBS1, CCL21, LINGO1, H2BC13, LIMD2, ADAMTS1, CHRM1, ROR1, CNTN3, RNF150, IRX3, ASTN1, RAI2, ADH1A, NXPH4, COL7A1, VNN1, SRPX, VANGL2, PTBP3, SERPINB2, RGMA, GREM2, CCL5, HPSE2, FXYD2, GLT1D1, CHP2, SERPINA5, CSAG3, MLN, SFRP1, CDH19, CEACAM20, NPPC, ADAM12, PSD, CD177, CXCL8, ANO1, C17orf78, SYNM, PTPRZ1, CNTN1, CPS1, PRR4, CFL2, CTSG, CIDEB, ADGRG7, TMEM176B, FAM107A, CSRP1, IGLL5, LMX1A, AMH, KIT, DIAPH3, FREM1, CLDN2, SMTNL2, ADAMTS12, CSF3, ELN, TFF2, ZNF217, UGT1A4, EPHA6, LTF, NLRP2, SP8, DSCAML1, REG1A, RPL29, PER1, PLIN1, SYNGR1, MRGPRF, LIFR, KCNH7, HAND2, PTPRCAP, KL, ASS1, KDR, PLAAT4, COL14A1, PENK, MUC6, ACOT1, HBB, PTGIS, SLC13A2, AQP11, TPPP3, BCHE, NRXN2, CPE, PRKAR2B, FXYD6, PPP1R1A, EPHA7, SYNPO2, KIAA1549L, GYPC, GALNT9, FAT4, ACOX2, PLIN4, IFIH1, INHBA, LIMS2, CIMIP2C, HSD17B6, KLHL13, CYBRD1, PCSK1, MSH4, HLA-DPA1, CALB1, C6orf58, P2RY1, PTGR1, TNFSF9, PDE2A, STUM, GJB1, OSR1, PCDH7, RHOU, MT1F, CFD, CASR, SERPINA1, UPK1B, FBLN1, HTR4, SLC51B, POTEF, ADAM33, DTX1, BEX4, FOLR1, C5orf46, TMPRSS15, ATP2B4, IRAG1, CLEC3B, PBLD, FAIM2, H2AC11, TROAP, PRELP, H3C10, ZNF268, TMEFF2, TAGLN, E2F7, DES, GLP1R, MYOC, PNLDC1, GLP2R, AGTR1, KCNMA1, HOXB9, CD8B, SMYD1, RGPD1, RERG, C8orf88, FMN2, KIF26A, ADIRF, CLU, TPM2, ASB5, PBXIP1, GIMAP5, PPP1R14A, ZIC2, CRYL1, RFX8, ADHFE1, GABRP, DPP4, MS4A1, NSG2, FOXF2, FGF10, FCRLA, CCL19, SELENBP1, PDGFD, STRIP2, FAM131B, SERTM2, EID1, TFAP2A, SPON1, MAOB, DACT2, PTGER1, PLN, CYP1B1, NR2F1, C1QA, KRT80, CCN2, SLC9A3, TRIM7, ADCYAP1, MMP7, SCG2, PRAP1, BEX1, GDF10, NGFR, TNFSF12-TNFSF13, RGS1, BEX5, CPXM2, APOD, TSC22D3, COL10A1, CHRDL1, CD2, SSTR5, SST, SLCO1B3-SLCO1B7, MCEMP1, TPH1, SLC27A6, FUT9, SPINK4, MMRN1, SERPINA3, MEP1A, NKX2-3, HMGCS2, SYN2, CAVIN2, CADM1, TRIB3, FOLH1, GSTA1, SASH3, SLC1A7, GRIK5, FABP4, HLA-B, FBP2, ITM2A, PCSK1N, H3C14, CGB5, WNT2, APOE, TAFA4, ACTG2, DDN, BDH2, ADAMTS8, PHLDA2, ABI3BP, FOLR2, OGDHL, H2AC13, RAMP1, TMEM132A, MOV10L1, NDUFC2-KCTD14, CADPS, PCLO, NPY1R, ESRRG, ICAM5, CD1C, CST3, WNT5A, DTX3, TCN1, H3C15, CPNE7, TMEM100, SELENOP, TPSB2, H2BC18, PI15, SCG5, SLIT3, KIF18B, VPREB3, NEXMIF, INSM1, PDX1, C11orf86, VCAM1, SLC11A1, CCNP, BRD2, GZMM, PLXNA4, SBSN, XKR4, SPOCK2, GJB5, RGL2, TM6SF2, HSPB6, PLPP1, CHN2, FCER1A, SH3BGRL, MMP8, SPDEF, HOXA11, TPSG1, HOXA10, TENM2, CADM3, ITLN1, GSTA2, CHGB, HES2, SLC26A3, CST7, FOSB, PTGS2, PRUNE2, IGF1, TRIM29, SHF, AADAC, CD48, TTYH1, CDCA4, KCTD8, NOTUM, GFRA1, ODAM, GFRA3, RBP4, IL17REL, BTNL8, UNC5D, HOXC8, PI16, CNN1, ACTA2, CALY, SCARA5, HCN3, GJA3, OSM, TREML4, USP2, LMOD1, GP2, KCNN3, NEIL3, RAP1GAP, SLC10A1, PLD4, CTSF, GIMAP7, VSTM2L, MGP, FAM3D, TENT5B, PLA1A, CLC, GFRA2, ITLN2, PI3, SNCG, CHGA, MAMDC2, SLC52A1, EDF1, H4C14, FCER2, CHRM2, SIT1, SACK1H, CXCL1, HSPA6, TSPAN8, HOXC13, SCN7A, SPINK2, CPVL, PAPPA2, IL11, CD79B, BARX1, C1QTNF12, TNFRSF17, C1QL1, ZNF853, RGN, PGC, HFM1, NKD2, TIMD4, GJB3, NRN1, SULT2A1, COL6A5, RBM24, POTEE, SYT13, NPC1L1, OXCT2, LGALS2, LST1, GABRQ, NDNF, CTTNBP2, SALL2, PLAAT5, YOD1, PHYHIPL, CD8A, ADA, CDCA2, MMP3, S100B, SCTR, TCEAL2, GPR15, APOA1, ARHGEF26, SEMG1, IGFBP6, CAB39L, MOXD1, UCN2, MCM4, ZMYND10, PRSS2, OLR1, MACROH2A2, ARHGAP20, ABHD16A, PDE9A, MT1G, CEMIP, CSF2, SI, VIPR2, CLEC5A, PARM1, ADH6, APOC3, GASK1A, CCR7, HOXC6, NLGN1, SLC38A11, ASB2, HHLA1, NR1H4, FXYD1, INA, UGT1A10, CCK, SVEP1, APOA4, EIF3I, SIX2, CCDC69, EMX1, FOXJ1, VIP, PPP1R3C, SLC5A2, CACNG4

Column: 41467_2022_35431_MOESM8_ESM.xlsx-S8B-Row_names
Genes (415): FGF14, BEX4, NUPR1, OR1J4, DEFA5, SNAP25, PPL, S100A7, TPM1, IL36G, ADH1B, PLA2G3, PLAAT4, NDUFAF2, GPR87, CILP, CPXM1, VXN, OR1N1, KRT222, ARHGEF25, ATP2B4, TVP23C-CDRT4, MAPK4, C8orf88, KLK13, FBN3, RAB23, CHRNA3, SPEG, CYP4F2, FNDC9, TMPRSS11E, RPL26, RNASE1, SMYD1, CRISPLD1, PIWIL1, LRRTM3, KIF24, MUC5AC, GASK1A, TSPAN7, AKR1C2, GZMM, MUC21, DSCAM, TCEAL6, SH3BGR, PLN, GSTM5, KCNIP1, CEMIP, PLIN4, NRK, EPHA7, SFRP1, MORN5, RETNLB, GXYLT2, NPTX1, GRIK3, METTL24, AQP1, MGP, SCEL, GZMB, LGALS1, GZMH, RHCG, DUSP19, TMOD1, FXYD1, IGFBP7, DPT, C16orf89, SCRT2, CFL2, MROH2A, OGN, RAMP1, JPH2, ADIPOQ, C11orf96, FGA, CTNNA3, ORAI2, KCNH2, NSG2, TCEAL7, HAS3, RPRM, SALL1, PLCH2, CILP2, ZCCHC12, TGM3, AMMECR1L, C1QTNF4, IL36RN, IL1B, PCDH9, SMOC2, PCDH10, DUOXA1, EPHA6, NRXN2, CXCL10, CPXM2, FXYD6, TSPAN2, BCHE, MT1A, DDAH2, CST7, SFRP4, LRRTM1, PSD, DNMT3L, SH3BGRL, CYP1B1, RPL39, SELPLG, TCEAL2, BEND5, PDK4, RPL36A-HNRNPH2, BARX1, ACTA2, HSPB2, B2M, P2RY2, CXCL13, RPS3A, SYNM, ABCC9, CLEC4E, CTSG, SMPX, SLITRK3, MEDAG, CMTM5, CSF2, VEGFD, PTGES3L-AARSD1, HIGD1C, COMP, TMEM100, SRPX, ALPG, MATN3, DES, KRT17, FBN1, PROK2, EPGN, ITGBL1, DIRAS3, SLURP1, SULT2B1, KIAA0408, LDB3, GRIK5, VSIG10L2, SPRR3, GLP2R, LUM, MYL9, CKB, SGCA, IL1RN, SLC5A5, TNS4, RNASE6, RAB9B, PLP1, COPZ2, RPS23, SCG2, HBA2, KRT14, SPINK5, COL14A1, KLRC4-KLRK1, EFEMP1, SLC8A2, NMRK2, DCLK1, EMX1, PTGER3, ACTN2, C7, RNF151, SORBS1, TSC22D3, EGR4, ENDOU, ALOX12B, INSM2, ZNF563, SMARCA1, NKG7, RPL36, OR1N2, CAP2, EPHA3, CRCT1, SERPINF1, CCL19, PAX9, TAGLN3, FHL1, CFAP90, ISG15, CSRP1, KLK3, CRNN, FMN2, C1QTNF3, CDON, IGF1, SLC35F3, CCL4L2, KRT6B, SLC4A11, KCP, CAV1, CPE, CHRM2, PRELP, C1QA, CCL14, FAT3, FOSB, KLK9, REG1B, PRIMA1, KRT6A, RGS1, HAND2, APOC1, PGM5, KCNMA1, GADD45B, C3, PGAM2, LRRC4C, EIF3I, BAG2, AOC3, ADGRB3, NPIPA2, LMOD1, SIX2, OTOGL, SCGN, PFDN5, CES1, XCL2, MMP10, COMMD6, GLRB, UQCRB, COL4A6, CCDC136, CALD1, SPRR1A, POPDC2, MYBPC1, BPIFB1, DNER, CGB3, CHRDL1, RBM24, DTNA, APOD, ANK2, COL25A1, TAGLN, RXRG, SYNPO2, C20orf173, CMA1, RPL35, DSG1, MKX, GJB6, CASQ1, HLA-DPA1, COL16A1, NUGGC, MRGPRF, KRT4, WSCD2, S100B, TNNI3K, SHISA4, SPARCL1, UCN2, KCNA1, ASPN, CLEC3B, KCNK2, RPL41, TAC1, CAPN14, TUBA1A, ECRG4, AGTR1, MMP8, GTF2H5, SCN7A, RPL24, SERTM2, MYOC, OR1J2, FRMD7, BEX1, PI16, NRG1, LRRC17, PPP1R14A, CLC, PF4V1, TP63, SLC16A1, APOE, ACTG2, TREML4, IL11, HSPB6, KLK5, GZMA, PWWP3B, PLIN1, FTCD, KRT16, HFM1, THBS4, NRXN3, CCL5, SFRP2, CNTN1, CD8B, SRP14, CDO1, TMIGD3, ARL11, LAMP5, IQCJ, SUGCT, MFAP5, FBXO32, RAB33A, CXCL6, ATP5ME, TAFA4, FAM25A, FAM163B, KRT6C, VAMP5, MEOX2, CNN1, GDF10, GRP, HSPB7, VEGFB, HORMAD1, NME5, ABI3BP, RPL11, LMO1, ZBTB9, FGG, PDZRN4, PEBP4, PPP1R1A, RERG, CDC25A, SPRR2A, ATP1A2, CXCL1, CYP24A1, ITIH3, ADCYAP1R1, MYLK, FAM161B, NECAB1, MMP3, OTOL1, TMEM190, RPL37, CD52, SERPINB3, MLNR, SPRR2E, SNCG, SLC10A1, MYH11, IFTAP, SBSN, SLC2A4, TCEAL1, HBA1, ELN, GET1-SH3BGR, SPRR1B, BST2, CCDC80, ISLR, CALHM6, PNCK, PLA2G1B, RBPMS2, RPS27
